Gene lists read by software from the paper's tables and supplementary files (Rummagene). Names were converted to human gene symbols, whatever the organism studied; row order is not kept.

Genes (10): MYC, GNAO1, MC4R, HOXB13, APOE, E2F1, HOXC13, AKT1, CTNNB1, PJA2
Column: main.nxml--Target

Paper: PMC9440419
